Paper: PMC10619905
Gene lists read by software from the paper's tables and supplementary files (Rummagene). Names were converted to human gene symbols, whatever the organism studied; row order is not kept.

Column: Table_1.xlsx-TableS6_IPAupstreamTF-Upstream_TF
Caption: Click here for additional data file
Genes (89): ARID1A ASCL2 ATF6 ATF6B BACH2 BRCA1 CBX2 CEBPA CIITA CREB3 CREBBP CREBZF CTNNB1 DLX3 E2F1 EDF1 EGR2 EGR3 EGR4 ELK1 EOMES ETS1 EZH2 FOS FOSL1 FOXC2 FOXO1 FOXO3 FOXP3 GATA3 GTF3A HDAC2 HDAC4 HES5 HOXA13 HSF2 HTT IRF1 IRF2 IRF4 IRF7 IRF8 IRF9 JUN JUNB KLF2 L3MBTL2 MAF MAML1 MBD2 MEF2D MRTFA MTA1 MTA2 MYBL2 MYC NANOG NFATC1 NFATC2 NFKB1 NFKBIA NFYA NFYB NRL PHF5A PML POU2AF1 POU2F1 RELA RFXANK RFXAP SIRT2 SMAD2 SP1 SP110 SPI1 SREBF1 STAT1 STAT2 STAT3 STAT6 TAF1 TBX21 TP53 TWIST1 TWIST2 XBP1 YBX1 YBX3
